Paper: PMC3987875
Source: Rummagene, which extracts columns of genes from supplementary tables. Genes are given as human symbols even where the study used another organism, and not in the table's order.

Column: JIR2014-309548.nxml--Unnamed_0
Caption: after adjusting the total number of macrophages by CD68 (β: 0.57, P < 0.05) (**Table 4**)  Multivariate linear regression for HOMA-IR and M1- and M2-macrophage markersCD68CD163CD206IL-10TNF-αIL-6MCP-1
Genes (6): IL10, CD163, CCL2, CD68, IL6, MRC1
